Gene lists read by software from the paper's tables and supplementary files (Rummagene). Names were converted to human gene symbols, whatever the organism studied; row order is not kept.

Genes (69): KREMEN2 LAMA2 GRIK5 SLC6A15 RASSF9 MAST4 COL27A1 UGT1A5 CLCNKA ZNF676 CIMAP1D OR2AG1 BTN2A1 MDGA2 OR4N4 FAM89B LRBA RNF133 PCDH9 DACH1 CDH17 SLCO1A2 DLGAP1 MADCAM1 MICU3 GALNT13 GYG2 OR1C1 KCNQ1 XG OR4M2 PKMYT1 TSPOAP1 UNC93B1 HNF4G DPP10 PRKG1 FLYWCH1 TPPP CAND2 EPRS1 SPON2 CYP4F22 SLC18A1 GMPS DHX29 CA6 C2CD5 PRB3 C1QTNF1 DGKB ELP4 RABGAP1L ZNF257 PAQR4 POSTN ZNRD2 SUCLG2 SLC25A34 ARSD OBSCN RNF148 NRXN1 KIAA1586 MTREX USH2A OR2AG2 PLEKHM2 MPDZ
Column: pgen.1000536.s007.xls-Recurrent_eDels-gene
Caption: genes carried eDels in three or more cases from at least two unrelated families (**Table S5**)  Exonic del/dups (Recurrent in unrelated families).(0.45 MB XLS)  Click here for additional data file

Genes (75): PLEKHG5 RAB35 OPRD1 HELZ2 MOCOS RPF2 STEAP3 PPME1 ERGIC1 ADCY1 CERK METAP2 PLA2G4C ARID3A TSC2 SIRT4 LRRC27 SLC28A1 CA5A CARD11 MGMT TNFRSF8 RAI1 KCTD5 SMARCA4 HPCAL1 RYR2 PRDM10 CACNA2D4 DNAJC17 NUP210 RNF111 CACHD1 ZBTB46 KIAA0319 KCNAB2 UBR1 GNG7 CHD9 ASCC3 SLC45A1 TSPOAP1 TRABD VSTM4 SLC67A1 OSBPL5 KCNH7 SRL SNX25 WNT7A MVB12B RNF44 CELSR1 DNAI4 LRP5 WASF3 SLC16A5 ADAMTSL1 NEK3 ABCC1 PRR5 UTRN ARHGEF16 SH3TC1 UBE2O QSOX2 RPS19 POFUT3 COL16A1 ZC3H7B SLCO1B3 NFIC DBH CPNE7 GEMIN4
Column: pgen.1000536.s007.xls-Recurrent_eDups-gene
Caption: genes carried eDels in three or more cases from at least two unrelated families (**Table S5**)  Exonic del/dups (Recurrent in unrelated families).(0.45 MB XLS)  Click here for additional data file

Genes (182): NMRK2 RANBP1 NBPF11 DAPK3 LMTK3 MAGEL2 KRTAP27-1 COMT SYNGR2 HES7 RAX2 INHBB GSC2 PIK3R2 CERK DOCK6 AHR MRPL54 TKFC RPS15 TCP10L CHD1L ATP6V0D1 PRXL2B NDN VCX2 DGCR2 ABCB9 VPS37B ARSA MPV17L2 SLC9A5 PRKAB2 ZNF208 THAP11 ZDHHC1 CARD9 UNCX ATP10A GNB1L LILRA3 SSX5 DGCR8 CEBPA TRPM1 HSD11B2 GABRA5 CYB561A3 TRPT1 TANGO2 CLDN17 APLP1 GAMT LILRA5 NCOA4 TSNAXIP1 MAP2K2 SBF1 RANBP10 SETD4 OCA2 GABRB3 GABRG3 GNA11 ZNF37A TMEM208 SLC25A1 NUTF2 MKRN3 MSMB CCL13 LYG2 SNRPN ADAMTS5 APBA3 TRABD ADM2 GGN MAGEA11 MYLK2 LRRC36 KRTAP24-1 CLDN5 E2F4 DIDO1 GPR146 ACP6 PSMD8 MAPK8IP1 TMEM94 SPRED3 KRTAP26-1 SLC26A11 CGB1 LRP3 SPRN MED15 ATCAY CYTH2 CDC45 PSKH1 CENPT CGB8 CYP4A22 STIP1 ZFR2 ESS2 CREB3L3 ZNF74 NPAP1 NRN1L KCNJ14 RTL10 CSTF2T LYG1 HIRA DAZAP1 TSSK2 S1PR2 KCTD19 LRTM2 CD8A NDUFS7 PLEKHG4 ELMO3 PIP5K1C PROP1 TCTN2 CGB5 MIOX ARSD CLDN8 TNFRSF14 FLRT1 TRMT2A MATK FMO5 SNURF OR4S2 CORO7 SLC7A10 SPACA5B UBE3A CLTCL1 FERMT3 IFI30 UFD1 GYG2 OR4C6 TJP3 PIM3 BCL9 CBLN3 EDC4 CGB2 KRTAP23-1 KRTAP13-2 KCNE1 CRELD2 COX4I1 EEF2 GPHRA TXNRD2 RCAN1 TMEM138 CBR1 SLC2A4RG FHOD1 ARVCF SMIM11 GJA8 TPPP3 CYP4X1 KCNE2 DDB1 CYP4Z1 LMF1 ARL11 KLHL22 MRPL40 PI4KA LFNG
Column: pgen.1000536.s007.xls-Recurrent_gDups-gene
Caption: genes carried eDels in three or more cases from at least two unrelated families (**Table S5**)  Exonic del/dups (Recurrent in unrelated families).(0.45 MB XLS)  Click here for additional data file

Genes (321): PRDM10 SLC18A1 SUCLG2 OR4N4 TXNRD2 CACHD1 FERMT3 COMT DHX29 PSKH1 LYG2 CGB1 GNA11 DGCR2 SLC25A34 PRB3 LMTK3 CENPT NCOA4 KRTAP23-1 ADM2 DAPK3 RABGAP1L NDUFS7 CPNE7 ARSD ADAMTSL1 EDC4 NEK3 CDH17 KCNE1 LAMA2 PKMYT1 EPRS1 HPCAL1 KCNAB2 LILRA5 GALNT13 MPDZ PRR5 MADCAM1 MAGEL2 TRPT1 OPRD1 DGKB ARL11 PRKG1 MAP2K2 DBH NFIC MED15 CHD1L CDC45 FLRT1 ZNF74 ZBTB46 TMEM208 LYG1 GMPS NUTF2 TPPP UNCX RAX2 HES7 GABRA5 MICU3 DGCR8 FAM89B CARD11 CD8A NDN PIP5K1C TMEM94 TSPOAP1 ARVCF CCL13 UBE2O SPRED3 OBSCN CGB2 GNB1L ATCAY SLC25A1 KREMEN2 PROP1 ARHGEF16 PRXL2B SMIM11 PLEKHM2 ASCC3 OR2AG1 BTN2A1 SLC2A4RG KLHL22 OR4C6 RNF111 USH2A SPRN SLC7A10 RAB35 CACNA2D4 LRBA HELZ2 CLDN5 ATP10A RPF2 SBF1 GABRB3 ZC3H7B CBLN3 CGB5 ERGIC1 CYP4A22 KCTD5 ZFR2 KCNE2 GEMIN4 THAP11 CHD9 GRIK5 TANGO2 PCDH9 ATP6V0D1 GNG7 SLCO1B3 ABCB9 RASSF9 APBA3 LRRC27 SETD4 CLDN8 MGMT CYP4F22 LRP5 RNF148 SYNGR2 CERK NMRK2 SLC9A5 CYB561A3 UGT1A5 CAND2 ACP6 PSMD8 SNRPN COL27A1 DAZAP1 COX4I1 ADAMTS5 CREB3L3 WASF3 OCA2 CYP4Z1 C1QTNF1 OSBPL5 RNF44 LRRC36 ABCC1 KIAA1586 RAI1 GYG2 APLP1 DNAJC17 FHOD1 NRXN1 ZNRD2 TNFRSF8 DLGAP1 SLC67A1 CIMAP1D TRMT2A RPS19 RANBP10 TRPM1 MYLK2 TRABD WNT7A COL16A1 LRP3 RANBP1 KCTD19 SLCO1A2 C2CD5 IFI30 SPACA5B MRPL54 SMARCA4 XG VPS37B DNAI4 LFNG OR4M2 MTREX RYR2 LMF1 SH3TC1 PLEKHG5 TSSK2 GAMT ELP4 DACH1 SLC26A11 SPON2 CYP4X1 MRPL40 NUP210 CARD9 CYTH2 NBPF11 PLEKHG4 E2F4 TCTN2 DOCK6 TSC2 ZNF676 PLA2G4C BCL9 VSTM4 UBE3A CA6 NRN1L PPME1 ARSA CELSR1 MDGA2 TMEM138 CEBPA PI4KA VCX2 ARID3A KRTAP27-1 STEAP3 GPHRA FMO5 STIP1 CBR1 SLC6A15 TSNAXIP1 HNF4G CRELD2 CSTF2T RCAN1 PRKAB2 SIRT4 SSX5 SLC45A1 UBR1 MIOX MATK LILRA3 TCP10L ZNF208 MAPK8IP1 MOCOS NPAP1 ELMO3 TNFRSF14 KRTAP24-1 TJP3 CGB8 GPR146 OR1C1 DPP10 UTRN INHBB S1PR2 ESS2 KIAA0319 HIRA FLYWCH1 QSOX2 DDB1 SNX25 ZDHHC1 CORO7 LRTM2 RTL10 RPS15 KCNJ14 GJA8 KCNH7 MAGEA11 PIM3 SLC16A5 CLTCL1 OR2AG2 MAST4 DIDO1 KRTAP26-1 HSD11B2 POFUT3 ZNF37A CA5A TKFC GSC2 AHR OR4S2 SNURF KRTAP13-2 METAP2 PAQR4 MVB12B UNC93B1 PIK3R2 MSMB CLDN17 EEF2 MKRN3 SRL GGN POSTN UFD1 ZNF257 MPV17L2 KCNQ1 GABRG3 CLCNKA ADCY1 RNF133 SLC28A1 TPPP3
Column: pgen.1000536.s007.xls-Recurrent_All-gene
Caption: genes carried eDels in three or more cases from at least two unrelated families (**Table S5**)  Exonic del/dups (Recurrent in unrelated families).(0.45 MB XLS)  Click here for additional data file

Genes (851): MEGF6 SIRT4 ZNF99 KHDRBS2 MAGEL2 PTOV1 CHRNA4 PSKH1 CLEC4G TAF11 ADPRHL1 PDE4A TLCD4 TDP1 SRL SPACA5B CDC5L MUC13 ZFP37 HIRA KRT3 ADAMTSL2 CCL14 DLGAP1 MGMT ARID3A HAMP OR5L1 DGCR6L CCL11 GAK SEC11A SLC12A8 UFM1 PDE4DIP ZNF214 HELZ2 RAX2 ARIH1 SPG7 TCERG1 AHR CBR1 INHBB OR5D18 MCF2 OR2AG1 CCL15 ACYP2 TTC9B SLC25A1 EOLA1 SNX4 CA5A UBR1 AGL MON2 SNRPN ZNF592 TCTN2 ZNF446 ASPM RANBP6 AMBP FAM110C RAB23 OR1C1 HNF4G KIAA0319 MAGEA2B TMEM18 ARSA BLOC1S2 SSU72 CLTCL1 ROCK1 PIM3 ADAMTSL1 OR2D3 ADAM22 PRR5 MRPL40 OR5D13 RPS19 SLC18A1 LFNG FAM120B ARRB1 DCUN1D2 NAIF1 TP73 HRC ACTRT1 SLC2A4RG INF2 PODN PIWIL2 SETD4 ALDH3B2 OR4M2 PCDH15 CCL23 NTRK1 RAB35 GTF2A2 USH1G OTOR PHYH SBF1 NRBP2 NHLH2 SLC7A10 DGCR8 DAZAP1 LHB TMEM94 NCAM2 KCND1 DTX1 ZBTB20 ZFPM2 PDGFD TSNAXIP1 PRXL2B DNAJC15 PPP1R12C BBS2 ELP4 CACNA2D2 PRPF18 TCP10L CSAG2 PNPLA7 CATSPERG PDE5A CYP4A11 GGN NEK3 SMARCA4 CWF19L1 ZNF85 GABRG3 BIRC5 ZDHHC1 HOXA2 TRABD OR10A5 SLC9A5 MED15 BGN CEBPA PRKG1 CYTH2 OLFML1 RANBP1 CDRT15 LRBA GET4 CHIC2 RBBP8NL KCNQ1 SNX5 ACP6 SLC24A3 ST3GAL2 ZNF135 LMTK3 TMC7 CHD9 ZFAND2A ANKLE1 MAP2K2 SNX14 C2CD5 ZNF257 GNA11 TYW3 FANCL UGDH MTREX GMPS CGB2 TRMT2A LAMA1 HS6ST3 RBMXL2 ADAMTS8 METAP2 DOT1L TSPOAP1 TAS2R19 FRMD3 RARG DDX19B TMEM138 MAST4 PI4KA ZNF215 KATNAL1 SLC16A5 NPAP1 MCEMP1 TBC1D4 CA6 IAPP USF2 PLA2G4C ARSD ARL11 SLC41A3 CCL7 MYOM2 PHF2 OR10A4 CENPT TSSK2 VPS4A PKD1L2 GABRA5 SPRN LRRIQ1 CDK9 HDAC6 FAM81A OXSR1 BRAT1 ITGAE SACS TEKT3 NCOA4 CEL MAPK8IP1 TNFRSF14 SLC17A3 MADCAM1 SLC2A6 GRIP2 LMF1 TRPS1 KREMEN2 SLX9 VCX2 CCL18 CDH17 NPFFR1 MAGEA1 RFTN1 CHST3 ADGRB1 KIF24 SLC38A12 KCNAB2 KCNE2 BTBD2 LILRA3 S1PR4 ERGIC1 KEAP1 KIF26B DGKB XYLT1 E2F4 TIPE1 KATNIP ZBTB46 GPER1 FAM89B NRXN1 GJA8 TAFA1 BTN2A1 AKR1B10 NDUFS7 AFMID BTN3A3 TAS2R20 GPHRA LRRC27 SNX25 CACNA2D4 RAB3A SSX5 WDR73 TLL1 OR5L2 MGAT4C ADM2 COX4I1 XG OLIG2 C17orf58 MT4 HECA TNIP2 MPDZ EEFSEC ZNF574 OR2M2 RPL9 PLEKHM2 CEP112 UBA6 SEC61A1 STEAP3 ZNF676 ADCY1 PLCB1 CLDN8 RNF111 KIAA1586 SLC27A5 TH USO1 PSG3 BLTP3A PKMYT1 ZCCHC14 ZC3H7B GPR146 OR4C6 COMT GUCA1C FHOD1 SNURF CD8A QSER1 QSOX2 CASQ2 OR51I1 SMIM11 MIOX CARD9 DNAAF5 NDUFAF2 DDX19A SLC26A11 GATA1 DNAI4 TNFRSF12A KRTAP13-2 MYH6 MOCOS KIF1A SNW1 ZNF451 HEXA TPPP TKFC DHX29 SLC35A2 CCL13 IQGAP2 PWWP3B TNFRSF19 TRHDE RNF148 PAAF1 GSC2 GEMIN4 PNLIPRP1 BAG2 RAI1 PFN2 MKRN3 LIAS UBXN6 ZIC3 CABLES2 OR51Q1 CDK20 PCSK1N ERAS PKD2L1 CACHD1 APOBEC3D CYB561A3 RDH13 CLDN5 CDC42EP4 OR52E4 FGR OR51I2 GDPD4 C20orf141 ZNF324 WNT7A AKT1S1 ABHD8 TIMM17B COL16A1 SEMA6B LYG2 ADAM10 CDK5RAP2 CORO7 ZNF208 OR11L1 ARHGEF4 RASSF9 TRAPPC5 EEIG1 POSTN NFIC FBXL8 COL27A1 S1PR2 CYP4A22 OR4N4 SHD CLEC2D TRPM1 TOR2A SLC5A8 SOX3 FAM43A DRC2 OR2M4 DHTKD1 CCL1 NBPF11 VAC14 ANO5 RAB11B CIMAP1D MDGA2 OR2D2 OTUD5 CERK CACFD1 UCMA KRTAP23-1 TANC1 TAS2R31 KCNQ2 DUSP7 GAMT NUP210 NLGN1 ALKBH1 TANGO2 OPTN MMP16 ACAT1 MISP KLHL21 SF3B3 CCL8 RALBP1 PPFIBP2 ESPN MT3 PCDH9 EBI3 OBSCN PIM2 KIF12 PMP22 CRELD2 OR5D14 MCM10 FMO5 SLC67A1 PPME1 NAT2 CCL3 OR2AG2 UBE2O FLYWCH1 ROPN1B CYP4Z1 SPON2 USH2A SCP2 MYDGF MPV17L2 TTC16 CYP4X1 MAST3 TNFRSF8 MICU3 GNG7 TRADD RYR2 CALB2 PIP5K1C UTRN GSTP1 CBLN3 C1QTNF1 ATP10A PDGFA VANGL1 OR4S2 NMRK2 ZDHHC11 SMU1 ATP11C C10orf53 GALNT13 PEMT CATSPERE MEN1 ATP6V0D1 STIP1 SLC43A2 COX10 KRTAP24-1 OR14A16 FGF13 OGFOD1 MAP3K4 RANBP10 PLEKHG5 F2RL2 CYP2B6 NOMO3 ARVCF SNX9 KCNH7 HCFC1R1 C8orf74 TRPM5 DNAJC17 AK7 PRB3 MRPL54 COG4 ADCYAP1 CLVS2 DBH GPR17 CGB8 TK1 GCNT3 TSPAN32 BCO1 MYH7 TMEM204 EDC4 TRDN SH3TC1 COL20A1 UFD1 AHCTF1 NCLN VIPR2 SULT2A1 UBE3A HES7 C1GALT1 SLC45A1 MCM5 CLCN7 ANTXR2 RNF44 KCNE1 OR10A2 NUDT14 HPCAL1 TRAPPC9 TLN2 DPP10 PLD4 DAPK3 PIK3R2 TRARG1 UBR3 LYG1 CFAP126 TNS3 NMB RUVBL1 RCAN1 ITGB2 RPF2 CCL2 EPHA10 FCSK SLC5A10 TTYH3 SHB OR2L13 RABGAP1L GABRB3 VPS37B CSRNP1 CGB1 PUF60 ACP1 EPRS1 TNFRSF21 FAM20C HSF4 HM13 CEP170B CRYGA EEF2 MEIS3 PRR4 ITK HMGN3 APBA3 UNC93B1 COL6A1 NUTF2 OTOP2 NOL3 BNIP2 MATK OR5H6 OGDHL SLCO1B3 HSD3B2 OPRD1 ARRDC5 CYB5R2 KBTBD12 MKS1 ESS2 GIMAP4 ALPK3 CHODL CHD1L LARP7 TNFRSF10D S1PR5 CLDN9 HYDIN PNKP SH2D3C RNF126 LRTM2 SLC28A1 LILRA5 EYA4 PARD3B ZNF74 ADCK1 ZNF148 TJP3 LRP5 RTL10 DOCK6 ZMYND19 SPATA21 UNC13C PLEKHG4 ZNF141 PROP1 KCTD5 CATSPERD LDHAL6B ZBTB45 KLHL8 THAP11 DEFB125 SLC7A9 GNB1L CCNB2 CPS1 HS3ST3B1 APOBEC3F PWWP2B MAGEA11 FAR2 GBGT1 SLC25A34 OR2W3 COLGALT1 HOXA1 UGGT2 TUSC3 PDE4C MGAT5 KLHL22 ARHGEF16 BIRC7 NCR2 DACH1 CELSR1 ITGA2 NRN1L OR6F1 CDC45 FCER2 LRRC36 SNRPB2 MAG NLRP14 ABCB9 PIK3C2G PAQR4 CREB3L3 KRTAP26-1 POFUT3 TXNRD2 SEMA7A SLC6A7 FARSA SPRED3 LRP3 SH3YL1 BDH1 ASCC3 BCL9 ADAP1 UNCX PDE8A PSMD8 NRDC CLDN17 TPGS1 ZSCAN2 PSG8 STAM2 TPPP3 YTHDF1 LLGL2 CLCNKA TF NDN MVB12B CAND2 OSBPL5 IFI30 APOBEC3C OSBPL11 CDRT4 ANGPTL4 CHRNG PKIB OVCH2 ATCAY MYO1E F9 SLC9D1 MAGEA3 SLCO1A2 DAB1 WWP2 APLP1 CSTF2T EPX MRPL34 HFM1 BEND6 USP20 WASF3 TNFRSF25 GYG2 MYLK2 TCF25 BMP2K FERMT3 PRKAB2 ZNF37A CNTNAP2 PTTG1IP MPRIP SPANXB1 RPS15 ABCC1 SUN1 SYT9 MAP4K2 DEUP1 GRIK5 OR2M3 WASHC2A CRYZ PHKB OR2M5 TAFA4 VCX3A DACT2 DTX2 PRKAR1B TESK2 VSTM4 EFHB FLRT1 COQ7 CPNE5 RNF133 GIMAP6 SPRING1 TRIM58 FRMD4A TRPT1 NTN1 RBMS3 PRDM10 ELMO3 IQCE ZNF492 MT2A YJU2 HSD11B2 ZNF467 GYPE MSMB OVOL2 TMEM208 MGME1 CLDN6 ADAMTS5 CNNM1 MAGEA2 DGCR2 PCMTD2 DNAJC10 TNNT1 MED25 PQBP1 UGT1A5 KRTAP27-1 FABP3 LAMA2 CPNE7 SUCLG2 ZNRD2 WDR18 GOLGA8B SYNGR2 ZFR2 TANGO6 SLIRP CALCR PRH1 BAIAP3 TIGD1 SLC6A15 PTRH1 TSC2 OCA2 COL22A1 DHX34 CGB5 INSRR CCDC3 CARD11 NPNT CPXM2 DDB1 PLVAP KCNJ14 SUPT4H1 KCTD19 DIDO1 KLF6 CYP4F22
Column: pgen.1000536.s006.xls-singletons_and_recurrent-gene
Caption: variation, we further document a large number of events observed in only individual cases (**Table S4**)  Exonic del/dups (Singletons and recurrent).(0.14 MB XLS)  Click here for additional data file

Paper: PMC2695001
